Source: Rummagene, which extracts columns of genes from supplementary tables. Genes are given as human symbols even where the study used another organism, and not in the table's order.

Genes (1150): AADAT, ABAT, ABCB1, ABCB11, ABCC1, ABCC9, ABCG2, ABHD6, ABL1, ACACA, ACACB, ACE, ACE2, ACHE, ACLY, ACP1, ACVR1, ACVRL1, ADA, ADAM10, ADAM17, ADAMTS4, ADAMTS5, ADCY1, ADCY10, ADCY5, ADH1A, ADH1B, ADH1C, ADH4, ADH7, ADK, ADORA1, ADORA2A, ADORA2B, ADORA3, ADRA1A, ADRA1B, ADRA1D, ADRA2A, ADRA2B, ADRA2C, ADRB1, ADRB2, ADRB3, AGL, AGPAT2, AGTR1, AGTR2, AHCY, AHR, AKR1B1, AKR1B10, AKR1C1, AKR1C2, AKR1C3, AKT1, AKT2, AKT3, ALB, ALDH2, ALDH5A1, ALK, ALOX12, ALOX15, ALOX5, ALOX5AP, ALPG, ALPL, AMD1, AMPD2, AMPD3, AMY1A, AMY2A, ANPEP, AOC1, AOC3, APEX1, APP, AR, ARG1, ASAH1, ASNS, ATIC, ATP12A, ATP1A1, ATP4B, ATP6AP1, ATR, AURKA, AURKB, AURKC, AVPR1A, AVPR2, AXL, BACE1, BACE2, BAD, BBOX1, BCHE, BCL2, BCL2A1, BCL2L1, BDKRB1, BHMT, BHMT2, BIRC2, BLK, BMX, BRAF, BRD2, BRD3, BRD4, BRD9, BRPF1, BRS3, BTK, C3AR1, C5AR1, CA1, CA12, CA13, CA14, CA2, CA3, CA4, CA5A, CA5B, CA6, CA7, CA9, CACNA1B, CACNA1G, CACNA1H, CACNA2D1, CACNA2D2, CALCRL, CALM1, CAMK2D, CAPN1, CAPN2, CARM1, CASP1, CASP3, CASP4, CASP6, CASP7, CASP8, CASP9, CASR, CBFB, CBR1, CCKAR, CCKBR, CCNA2, CCNB3, CCNC, CCND1, CCND3, CCNE1, CCNE2, CCNT1, CCR1, CCR2, CCR3, CCR4, CCR5, CCR6, CCR8, CCR9, CD274, CD81, CDA, CDC25A, CDC25B, CDC25C, CDC42, CDC45, CDC7, CDK1, CDK16, CDK17, CDK18, CDK2, CDK3, CDK4, CDK5, CDK5R1, CDK6, CDK7, CDK8, CDK9, CEL, CELA1, CERT1, CES1, CES2, CETP, CFB, CFD, CFTR, CHEK1, CHEK2, CHIA, CHRM1, CHRM2, CHRM3, CHRM4, CHRM5, CHRNA3, CHRNA4, CHRNA5, CHRNA7, CHRNB1, CHRNB3, CHUK, CISD1, CLK1, CLK2, CLK3, CLK4, CMA1, CNR1, CNR2, COMT, COQ8B, CPA1, CPA3, CPB1, CPB2, CPN1, CPT1A, CPT2, CREBBP, CRHR1, CRHR2, CSF1R, CSK, CSNK1A1, CSNK1D, CSNK1G2, CSNK2A1, CSNK2A2, CTBP2, CTRB1, CTRC, CTSA, CTSB, CTSC, CTSD, CTSE, CTSF, CTSG, CTSH, CTSK, CTSL, CTSS, CTSV, CX3CR1, CXCR1, CXCR2, CXCR3, CYP11B1, CYP11B2, CYP17A1, CYP19A1, CYP1A1, CYP1A2, CYP1B1, CYP24A1, CYP26A1, CYP26B1, CYP27B1, CYP2A6, CYP2C19, CYP2C9, CYP2D6, CYP3A4, CYP51A1, CYSLTR1, DAGLA, DAO, DBF4, DBH, DCK, DCTPP1, DDAH1, DDO, DDOST, DGAT1, DHCR7, DHFR, DHODH, DLG4, DNM1, DNMT1, DNMT3B, DNPEP, DNPH1, DNTT, DOT1L, DPEP1, DPP4, DPP7, DPP8, DPP9, DRD1, DRD2, DRD3, DRD4, DRD5, DTYMK, DUSP3, DUT, DYRK1A, DYRK1B, DYRK2, EBP, ECE1, EDNRA, EDNRB, EGFR, EGLN1, EGLN2, EGLN3, EHMT1, EHMT2, EIF2AK1, EIF2AK2, EIF2AK3, EIF4A1, ELANE, ELAVL1, ENGASE, ENPEP, ENPP1, ENPP2, EP300, EPAS1, EPHA1, EPHA2, EPHA3, EPHA4, EPHA5, EPHA6, EPHB2, EPHB3, EPHB4, EPHX1, EPHX2, ERAP1, ERAP2, ERBB2, ERCC5, ERN1, ESR1, ESR2, ESRRA, ESRRB, ESRRG, EZH1, EZH2, F10, F11, F2, F2R, F2RL1, F3, F7, F9, FAAH, FABP1, FABP2, FABP3, FABP4, FABP5, FADS1, FANCF, FAP, FASN, FBP1, FDFT1, FDPS, FEN1, FER, FES, FFAR1, FFAR4, FGF1, FGF2, FGFR1, FGFR2, FGR, FHIT, FKBP1A, FKBP5, FLT1, FLT3, FLT4, FNTA, FOLH1, FPGS, FPR2, FTO, FUCA1, FUCA2, FURIN, FUT7, FYN, G6PD, GAA, GABBR1, GABBR2, GABRA1, GABRA2, GABRA3, GABRA5, GABRA6, GABRB3, GABRG2, GABRR1, GAK, GANAB, GANC, GAPDH, GART, GAS6, GBA1, GBA2, GC, GCGR, GCK, GCLC, GDA, GFPT1, GGH, GGPS1, GHSR, GLA, GLB1, GLI1, GLI2, GLRA1, GLRA2, GLS, GLUL, GNPAT, GNRHR, GPBAR1, GPR119, GPR139, GPR174, GPR18, GPR34, GPR35, GPR52, GPR55, GPR84, GPR88, GRB2, GRIA1, GRIA2, GRIA4, GRIK1, GRIK2, GRIK3, GRIK5, GRIN1, GRIN2A, GRK1, GRK2, GRM1, GRM2, GRM3, GRM4, GRM5, GRM6, GRM7, GRM8, GSK3A, GSK3B, GSR, GSTK1, GSTM2, GSTP1, GYS1, HAAO, HAO1, HCAR2, HCK, HCN1, HCN4, HCRTR1, HCRTR2, HDAC1, HDAC10, HDAC11, HDAC2, HDAC3, HDAC4, HDAC5, HDAC6, HDAC7, HDAC8, HDAC9, HEXA, HEXB, HIF1A, HIF1AN, HK1, HK2, HLA-A, HLA-DRB1, HLA-DRB3, HMGCR, HMOX1, HNF4A, HPGD, HPGDS, HPRT1, HPSE, HRAS, HRH1, HRH2, HRH3, HRH4, HSD11B1, HSD11B2, HSD17B1, HSD17B2, HSD17B3, HSP90AA1, HSP90AB1, HSPA1A, HSPA5, HSPA8, HTR1A, HTR1B, HTR1D, HTR1E, HTR1F, HTR2A, HTR2B, HTR2C, HTR3A, HTR4, HTR5A, HTR6, HTR7, IARS1, ICAM1, ICMT, IDE, IDH1, IDO1, IGF1R, IGF2R, IGFBP3, IGFBP5, IKBKB, IKBKE, IL1B, IL2, IL6, IL6ST, IMPDH1, IMPDH2, INMT, INPP5A, INSR, IRAK4, ITGA2B, ITGA3, ITGA4, ITGAL, ITGAV, ITGB1, ITGB5, ITGB7, ITK, JAK1, JAK2, JAK3, JUN, KARS1, KAT2B, KCNA3, KCNA5, KCNH2, KCNJ1, KCNJ11, KCNJ5, KCNJ6, KCNK3, KCNMA1, KCNN1, KCNN2, KCNN3, KDM1A, KDM2A, KDM3A, KDM4A, KDM4B, KDM4C, KDM4D, KDM4E, KDM5A, KDM5B, KDM5C, KDM6B, KDR, KIF11, KIF20A, KISS1R, KIT, KLK1, KLK5, KLK7, KMO, KMT2A, KMT5A, KYAT3, KYNU, L3MBTL3, LAP3, LARS1, LCK, LCT, LDHA, LDHB, LGALS1, LGALS3, LGALS4, LGALS7, LGALS8, LGALS9, LIMK1, LIMK2, LIPA, LIPC, LIPE, LIPG, LNPEP, LPAR1, LPAR2, LPAR3, LPAR4, LPAR5, LPAR6, LRRK2, LSS, LTA4H, LTB4R, LTK, LYN, LYPLA2, MALT1, MAN1B1, MAN2A1, MAN2B1, MANBA, MAOA, MAOB, MAP2, MAP2K1, MAP3K12, MAP3K14, MAP3K20, MAP3K5, MAP3K7, MAP3K8, MAP3K9, MAP4K4, MAPK1, MAPK10, MAPK11, MAPK12, MAPK13, MAPK14, MAPK15, MAPK3, MAPK7, MAPK8, MAPK9, MAPKAPK2, MAPT, MAST3, MB, MC1R, MC3R, MC4R, MC5R, MCHR1, MCL1, MDH2, MDM2, MDM4, MERTK, MET, METAP1, METAP2, MGAM, MGLL, MGMT, MIF, MKNK1, MKNK2, MLNR, MLX, MLYCD, MME, MMP1, MMP12, MMP13, MMP14, MMP2, MMP3, MMP7, MMP8, MMP9, MPI, MPO, MSR1, MTAP, MTNR1A, MTNR1B, MTOR, MVD, MYLK, NAAA, NAALAD2, NADK, NAMPT, NAT1, NCOA1, NCOA2, NCOR1, NCOR2, NEK2, NEU2, NEU3, NEU4, NFKB1, NFKBIA, NISCH, NLRP3, NMBR, NMT1, NMUR2, NOD1, NOS1, NOS2, NOS3, NOX4, NPC1, NPC1L1, NPEPPS, NPY1R, NPY2R, NPY5R, NQO1, NQO2, NR1D1, NR1H2, NR1H3, NR1H4, NR1I2, NR1I3, NR3C1, NR3C2, NR4A1, NR4A2, NTRK1, NTRK2, NTRK3, NTSR1, NTSR2, NUDT1, OAT, ODC1, OGA, OPRD1, OPRK1, OPRL1, OPRM1, OXER1, OXTR, P2RX3, P2RX7, P2RY1, P2RY10, P2RY11, P2RY12, P4HA1, P4HTM, PABPC1, PAK1, PAK4, PAM, PAOX, PARG, PARP1, PARP10, PARP2, PCNA, PCSK7, PDCD4, PDE10A, PDE11A, PDE1A, PDE1C, PDE2A, PDE3A, PDE3B, PDE4A, PDE4B, PDE4C, PDE4D, PDE5A, PDE6A, PDE6D, PDE7A, PDE8B, PDE9A, PDF, PDGFRA, PDK1, PDPK1, PEPD, PER2, PFKFB3, PGC, PGD, PGGT1B, PGK1, PGR, PHF8, PHOSPHO1, PIK3C2A, PIK3C2B, PIK3C3, PIK3CA, PIK3CB, PIK3CD, PIK3CG, PIM1, PIM2, PIM3, PIN1, PKM, PLA2G10, PLA2G1B, PLA2G2A, PLA2G2C, PLA2G2D, PLA2G4A, PLA2G4B, PLA2G4C, PLA2G5, PLA2G7, PLAA, PLAT, PLAU, PLCG2, PLD1, PLG, PLK1, PLK2, PLK3, PLK4, PMM2, PNMT, PNP, POLA1, POLB, POLD1, POLG, PORCN, PPARA, PPARD, PPARG, PPIA, PPM1A, PPM1B, PPOX, PPP1CA, PPP1CC, PPP2CA, PPP2R5A, PPP5C, PRCP, PREP, PRF1, PRKACA, PRKCA, PRKCB, PRKCD, PRKCE, PRKCG, PRKCH, PRKCQ, PRKCZ, PRKD1, PRKDC, PRMT1, PRMT6, PRMT7, PRMT8, PRSS1, PRSS3, PSEN1, PSEN2, PSMB9, PTAFR, PTGDR, PTGDR2, PTGER1, PTGER2, PTGER3, PTGER4, PTGES, PTGFR, PTGIR, PTGS1, PTGS2, PTK2, PTK2B, PTK6, PTMS, PTPA, PTPN1, PTPN11, PTPN2, PTPN22, PTPN6, PTPN7, PTPRA, PTPRB, PTPRC, PTPRF, PTPRG, PYGB, PYGL, PYGM, QDPR, QPCT, RAC1, RAF1, RAP1A, RARA, RARB, RARG, RARS1, RASGRP1, RB1, RBBP9, RBP4, RCOR1, RELA, REN, RET, RHOA, RIPK3, RNASE1, RNASE2, RNASEL, RNPEP, ROCK1, ROCK2, RORA, RORB, RORC, ROS1, RPS6KA1, RPS6KA3, RPS6KA5, RPS6KB1, RRM1, RXRA, RXRB, RXRG, S1PR1, S1PR2, S1PR3, S1PR4, S1PR5, SAE1, SCARB1, SCD, SCN2A, SCN5A, SCN9A, SELE, SELL, SELP, SEM1, SERPINA6, SERPINE1, SETD2, SETD7, SETDB1, SF3B3, SFN, SGK1, SHBG, SHH, SI, SIGMAR1, SIRT2, SIRT3, SLC10A2, SLC13A5, SLC15A1, SLC16A1, SLC18A2, SLC18A3, SLC1A1, SLC1A2, SLC22A1, SLC22A12, SLC22A6, SLC25A20, SLC28A2, SLC29A1, SLC2A1, SLC33A1, SLC37A4, SLC47A2, SLC5A1, SLC5A2, SLC5A4, SLC5A7, SLC6A1, SLC6A11, SLC6A12, SLC6A13, SLC6A2, SLC6A3, SLC6A4, SLC6A5, SLC6A9, SLC7A5, SLC8A1, SLC9A1, SMG1, SMO, SMPD2, SMS, SMYD2, SOAT1, SORD, SORT1, SPHK1, SPHK2, SQLE, SRC, SRD5A1, SRD5A2, SREBF2, SRM, SSTR1, SSTR2, SSTR3, SSTR4, SSTR5, ST14, ST6GAL1, STAT3, STK16, STK3, STS, SUV39H1, SYK, TAAR1, TAB1, TACR1, TACR2, TACR3, TAOK1, TAOK3, TBK1, TBXA2R, TBXAS1, TDO2, TDP2, TEK, TERT, TGFBR1, TGFBR2, TGM2, TH, THRA, THRB, TK1, TKT, TLR2, TLR4, TLR7, TLR9, TMPRSS11D, TMPRSS15, TNF, TNK2, TNKS, TNKS2, TNNC1, TNNI3K, TOP1, TOP2A, TPH1, TPMT, TPO, TPSAB1, TREH, TRPA1, TRPM8, TRPV1, TRPV3, TRPV4, TSPO, TTK, TTL, TTR, TUBB1, TXK, TYK2, TYMP, TYMS, TYR, TYRO3, UCHL3, UGCG, UGT2B7, UPP1, UTS2R, VAV1, VCAM1, VCP, VDR, VEGFA, VHL, WEE1, XDH, XIAP, XPNPEP1, XPNPEP2, XPO1, YARS1, YES1, ZAP70
Column: Table1.XLSX-Table_S1-Unnamed_2
Caption: Click here for additional data file

Paper: PMC9760753
